Paper: PMC6111229
Gene lists read by software from the paper's tables and supplementary files (Rummagene). Names were converted to human gene symbols, whatever the organism studied; row order is not kept.

Column: main.nxml--Formulation
Caption: polymers chitosan (F6), guar gum (F7), HPMC (F12) and NaCMC (F17) are presented in **Table 4**  Drug release properties from tablet formulations containing single polymer and polymer blends with chitosanF1F2F3F4F5F6F7F8F9F10F11F12F13F14F15F16F17
Genes (10): F2 F11 F10 F12 F7 F9 F5 F8 ATP5PF F3
